Paper: PMC442121
Gene lists read by software from the paper's tables and supplementary files (Rummagene). Names were converted to human gene symbols, whatever the organism studied; row order is not kept.

Column: 1471-2105-5-71.nxml--Unnamed_0
Caption: Table **1**  Simple grammar specificationsGrammarG1G3G4G5G6
Genes (5): BAG6, C6orf47, CLIC1, GPANK1, PRB3
